Paper: PMC12293532
Source: Rummagene, which extracts columns of genes from supplementary tables. Genes are given as human symbols even where the study used another organism, and not in the table's order.

Column: cancers-17-02301.nxml-Table_1-Mutated_Gene_s
Genes (5): BRAF, IDH1, FGFR2, ERBB2, RET
